Source: Rummagene, which extracts columns of genes from supplementary tables. Genes are given as human symbols even where the study used another organism, and not in the table's order.

Genes (13): CD109, CPD, GOLM1, IGF2R, ITGA6, ITGB1, L1CAM, LAMP2, LNPEP, PLXND1, PTPRA, PTPRJ, ZG16B
Column: ijms-21-08286.nxml--Gene_Name
Caption: were only identified as E-selectin ligands in SW620FUT6 cells but not in SW620Mock cells (**Table 2**)  List of E-selectin ligands in SW620FUT6 cells identified by mass spectrometry†. † From SW620Mock and SW620FUT6 cells extracted membrane proteins, four immunoprecipitations with E-Ig were performed and analyzed by LC–MS/MS. The present list shows the glycosylated‡ immunoprecipitated E-selectin ligands only identified in SW620FUT6 cells (Supplementary Materials Table S3 for glycosylated‡ IP E-selectin ligands identified in both cell lines). § Proteins identified are described with the number of unique peptides for each experiment and the sum of the total spectrum count from the four experiments. ‡ Protein information on glycosylation status and subcellular location were extracted from the UniProtKB databaseExp. 2L1CAMITGA6PTPRJITGB1IGF2RPTPRALNPEPCPDLAMP2CD109GOLM1PLXND1ZG16B

Genes (53): ABCD3, ALB, ATP5F1A, ATP5F1B, AZGP1, BLTP2, C5orf15, CD109, CPD, CTSD, DNAJC10, DPEP1, DSG1, GALNT5, GLG1, GNPTAB, GOLM1, HLA-A, HNRNPK, HS2ST1, HSP90AB1, HSP90B1, IGF2R, ITGA6, ITGB1, ITGB4, JUP, KRT18, KRT8, L1CAM, LAMP1, LAMP2, LGALS3BP, LNPEP, MCM7, MGAT5, PIP, PLOD3, PLXND1, PODXL, PTPRA, PTPRJ, QSOX2, RBMX, SDC1, SERPINH1, SLC1A5, SLC3A2, SORL1, SPN, TFRC, VIM, ZG16B
Column: ijms-21-08286-s001.xlsx-Table_S3-Unnamed_1
Caption: Click here for additional data file

Paper: PMC7672641
